Paper: PMC5932444
Source: Rummagene, which extracts columns of genes from supplementary tables. Genes are given as human symbols even where the study used another organism, and not in the table's order.

Column: OMCL2018-4248526.nxml--Gene
Genes (7): CD86, IL10, IL13, IL18, IL1B, IL4, MRC1
